Paper: PMC3890517
Source: Rummagene, which extracts columns of genes from supplementary tables. Genes are given as human symbols even where the study used another organism, and not in the table's order.

Column: 1471-2156-15-4.nxml--Gene
Caption: (4%) in the testis: ferritin light polypeptide (FTL), glioma tumor suppressor candidate region gene **1**  Results for genes differentially expressed in the liver and testis between pools of animals homozygous for low- and high-androstenone haplotypesLiverSYNGR4SPACA4TULP2TestisGLTSCR1SULT2A1FTL
Genes (6): BICRA, FTL, SYNGR4, SPACA4, TULP2, SULT2A1
